Paper: PMC2938195
Gene lists read by software from the paper's tables and supplementary files (Rummagene). Names were converted to human gene symbols, whatever the organism studied; row order is not kept.

Column: gkq184.nxml--CBP_T30_Versus_T0
Caption: and SRF binding sites in the gene regions bound by both CBP and p300 (**Table 5**)  Enrichment for TFBSs in CBP/p300 bound sequencesAP-1AP-2CREBE2FSP1SRFYY1
Genes (10): MYH9 TRIP13 FOSB CCN1 CRISPLD2 THBS1 SMAD3 CATSPER3 ATF3 VMP1

Column: gkq184.nxml--Unnamed_3
Caption: and SRF binding sites in the gene regions bound by both CBP and p300 (**Table 5**)  Enrichment for TFBSs in CBP/p300 bound sequencesAP-1AP-2CREBE2FSP1SRFYY1
Genes (10): THBS1 NR4A1 FOSB EGR1 CRISPLD2 TPM1 MYH9 CCN1 ATF3 DUSP1

Column: gkq184.nxml--T30
Caption: and SRF binding sites in the gene regions bound by both CBP and p300 (**Table 5**)  Enrichment for TFBSs in CBP/p300 bound sequencesAP-1AP-2CREBE2FSP1SRFYY1
Genes (5): TFAP2A SRF YY1 CREB1 SP1
